Source: Rummagene, which extracts columns of genes from supplementary tables. Genes are given as human symbols even where the study used another organism, and not in the table's order.

Genes (58): ALDOA, ATP2A2, ATP5PB, CCT2, CCT4, CFL1, CHD4, COX5B, COX6A1, COXFA4, CTNNB1, CTPS1, DECR1, EEF1A1, EEF1G, EIF3A, EIF3C, EIF3G, ENO1, GPI, HDAC1, HNRNPA1, HSP90AB1, HSPD1, KIF5C, LDHA, LRPPRC, LTA4H, MCM7, MDH2, MYH10, NAP1L1, NAP1L4, P4HB, PGK1, PKM, PRKDC, PSMB4, PSMD2, RAB2A, RPA1, RPL15, RPL35, RPL4, RPL7, RPL9, RPS16, RPS18, RPS2, SEC22B, STUB1, TPI1, TUBA1A, TUBB1, UBR4, UQCRC2, USP14, VDAC1
Column: oncotarget-06-14005.nxml--Symbol
Caption: micro-dissection, to physically separate epithelial cancer cells from their adjacent tumor stroma [21]. Table **3**  Doxycycline-targets normally up-regulated in human breast cancer cells in vivoMitochondrial-related ProteinsATP5F1COX5BUQCRC2COX6ALRPPRCNDUFA4MDH2HSPD1DECR1VDAC1PRKDCGlycolytic EnzymesTPI1ALDOAGPIPKM2PGK1LDHAENO1EMT-markers/Muscle-related proteins (cytoskeletal)CFL1TUBB1TUBA1AATP2A2CTNNB1MYH10KIF5CProtein Synthesis and TransportRPL7RPS18HSP90AB1RPS2RPL15EIF3CRPL35RAB2RPL9EEF1GEEF1A1RPS16RPL4SEC22BEIF3ASARSP4HBEIF3GDNA-binding, Nuclear-related, and Cell cycle controlHDAC1NAP1L4HNRNPA1RPA1MCM7NAP1L1CTPS1CHD4Inflammation/Immune FunctionCCT4LTA4HCCT2Protein DegradationPSMB4PSMD2USP14STUB1UBR4

Paper: PMC4546447
